Source: Rummagene, which extracts columns of genes from supplementary tables. Genes are given as human symbols even where the study used another organism, and not in the table's order.

Genes (36): ACP3, ADGRV1, ALDOB, BCAM, BROX, C11orf52, CHMP2A, CHMP2B, CHMP4B, COL6A1, CYBRD1, DPP4, EGF, GGT1, HBA1, HBB, HLA-DMA, IST1, KNG1, LITAF, LMAN2, LPCAT2, LRRC71, MAN1A1, MASP2, MUC1, MXRA8, NEDD4L, PEBP1, PTPRJ, SEMA3G, SMIM5, UCHL1, UFC1, UMOD, VASN
Column: biomolecules-13-00932.pdf-9-Unnamed_1

Paper: PMC10296596
